Paper: PMC2443277
Gene lists read by software from the paper's tables and supplementary files (Rummagene). Names were converted to human gene symbols, whatever the organism studied; row order is not kept.

Column: bgn111.nxml--Abbreviation
Caption: differentially expressed (>5-fold increase) genes altered by HBx3′-30 and HBx3′-40 are partially summarized in **Table I**  Positive and negative transcriptional regulation by HBx mutants in hepatoma cells (>5-fold increase)Wnt-5aCABC1AGPAT3ATOH1MTND2HISTIH2BNLOC221091Hsp40NGC-1ETV5PITPN1FN3KRP
Genes (7): MT-ND2, DNAJB1, COQ8A, AGPAT3, FN3KRP, ETV5, ATOH1
